Paper: PMC13347752
Gene lists read by software from the paper's tables and supplementary files (Rummagene). Names were converted to human gene symbols, whatever the organism studied; row order is not kept.

Column: BIOT-21-e70282-s001.xlsx-list07-list07
Genes (63): IL31RA, RAD51AP2, SLC15A3, ISG20, NPR3, SMC1B, SECTM1, MMP13, GDF15, CRYAB, ANKRD1, RUFY4, IFITM2, DHRS2, UBA7, AREG, KLRD1, HSPB8, ZMYND10, KRT75, SERPING1, TTBK1, CD68, SLC13A3, TGFBI, LOC124903217, CRX, CD70, SPAG4, TNFRSF12A, KLF2, SP140L, ETV7, KRT17, DNAH17, SHISA7, THBS2, THEMIS2, IL6R, LOC124904103, APOL1, RHOB, ERFL, INHBA, ACTBL2, COL5A3, TCIM, GBP3, HLA-B, B2M, SRPX2, CNN1, STMN4, GARIN4, PCK1, HES7, CYP1A1, SH2D3C, SAT1, GBP2, PRKCG, TMPRSS2, INHBE

Column: BIOT-21-e70282-s001.xlsx-list08-list08
Genes (112): UBA7, A2M, APOL6, NCAN, CD38, ELOVL3, ABCG1, WDR93, AGBL4, IL6, C3, ECT2L, CBLN1, ADGRE1, ITIH3, GTF2IRD2, INSC, LRRC74BNL, NPHS1, FAIM2, SLC6A4, WFIKKN2, IGF2, ZNF763, TGM3, CCDC88B, PI15, TBX21, NPIPB6, CHRNA4, GLI1, TMEM151B, PLEKHS1, ARHGEF33, MEP1B, SYN1, CLDN9, VHLL, CFAP57, CCNP, SGK2, FGF21, CNGB1, FOSB, MYOZ1, RASGRP2, ZNF844, FBXW10, CHAC1, SPRY4, PATL2, TCIM, RAD51AP2, IRX4, TMEM232, LOC124901355, KRT17, PCK1, COLEC11, GDAP1L1, C3AR1, ITIH1, LOC124902693, FOXJ1, IL16, TLCD3B, LGI4, SLC5A5, PRR18, YIPF7, DMGDH, NWD1, PCDHGA1, C1orf116, GOLGA6C, MRC1, HPD, WDR49, C4orf50, RNF183, KRTDAP, FNDC11, HP, HEPACAM2, DNAH8, EGR2, F11, COPZ2, KCNA1, KRT75, CDHR4, GCM1, CFAP61, H3Y1, BEST2, ZNF474, FUT5, DGKI, GDF15, GREP1, OVGP1, TTBK1, TTC9B, ENPP6, VRTN, RPGRIP1, HSPB8, RFPL4B, CA4, CSMD2, B4GALNT2, GAD2
